Paper: PMC9638239
Gene lists read by software from the paper's tables and supplementary files (Rummagene). Names were converted to human gene symbols, whatever the organism studied; row order is not kept.

Column: 766_2022_Article_391.nxml--ID
Caption: search performed in the Annals of Conferences and Journals resulted in a total of **1**  Selected primary studies in systematic literature reviewS1S2S3S4S5S6S7S8S9S10S11S12S13S14S15S16S17S18S19S20S21S22S23S24S25S26S27S28S29S30S31S32S33S34S35S36
Genes (19): FAU, HTR1E, PSMD1, RPS13, RPS15, RPS16, RPS17, RPS18, RPS19, RPS20, RPS21, RPS23, RPS24, RPS25, RPS26, RPS27, RPS28, RPS29, RPS5
